Gene lists read by software from the paper's tables and supplementary files (Rummagene). Names were converted to human gene symbols, whatever the organism studied; row order is not kept.

Genes (21): MYCN, SYNRG, CACNB3, NCAM1, ALK, INPP5D, ATM, FANCM, KMT2E, NRAS, IL16, TLN2, MRPS27, BARD1, LRRTM4, STAG1, AHCTF1, ARID1A, LMO1, MSH2, NCAN
Column: 12918_2017_Article_466.nxml--Hugo_Symbol
Caption: 55 MYCN-associated genes that harbor verified genomic mutations in HR-NB, we focused on the 2**1**  The 21 best candidate genes that are MYCN-dependent and harbor recurrent, verified missense variants in HR-NBAHCTF1ALKATMFANCMMRPS27MSH2MYCNNCANSTAG1BARD1ARID1ACACNB3IL16INPP5DLRRTM4MLL5NCAM1NRASSYNRGTLN2LMO1

Paper: PMC5629556
